Paper: PMC11619881
Source: Rummagene, which extracts columns of genes from supplementary tables. Genes are given as human symbols even where the study used another organism, and not in the table's order.

Column: ohpd-22-465.nxml-Table_2-Gene_name
Genes (6): PRKCD, HEY1, BID, CACNA1A, ACAT2, LTBP3
